Paper: PMC10066201
Source: Rummagene, which extracts columns of genes from supplementary tables. Genes are given as human symbols even where the study used another organism, and not in the table's order.

Column: 41419_2023_5717_MOESM3_ESM.doc-1-Name
Caption: Small interfering RNA (siRNA) targeting circPTPN**1**  Supplementary table1 to 5
Genes (9): CNTF, OSM, TLR4, IL11, IL6, PTPN12, LIF, CXCL8, GAPDH
